Paper: PMC12288560
Source: Rummagene, which extracts columns of genes from supplementary tables. Genes are given as human symbols even where the study used another organism, and not in the table's order.

Column: NIHMS2088910-supplement-Supplemental_File.pdf-1-Unnamed_0
Genes (10): CD101, CD19, CD274, CD4, CD5, CD84, HAVCR2, PTPRC, SLAMF6, SPN
